Paper: PMC12308070
Source: Rummagene, which extracts columns of genes from supplementary tables. Genes are given as human symbols even where the study used another organism, and not in the table's order.

Column: MCO2-6-e70293-s010.xlsx-tableS2-Unnamed_5
Genes (355): A2M AAK1 ABCA8 ADAMTS17 ADAMTS18 ADAMTS3 ADAMTSL3 ADCYAP1R1 AEBP2 AFF3 AGBL4 AKT3 ALX4 ANK2 ANKH ANO4 ANTXR1 APP AQR ARHGAP12 ASIC2 ATP11B ATP2C2 ATXN7L1 AUH AUTS2 BCAR1 BCHE BPIFB1 BRAF CABCOCO1 CACNA1D CAMK1D CAMKMT CASP9 CCL28 CCNG2 CCNJL CDC42EP3 CDH13 CDH4 CDK6 CDKAL1 CDX1 CELF4 CEP112 CFAP100 CFHR5 CHCHD6 CHN2 CHST11 CIB4 CLEC12A CLEC16A CLNK CMKLR2 CNTN5 COG6 COG7 CPNE9 CREB5 CRIPTO CSMD1 CTNNB1 CYP39A1 DAB1 DCC DCDC2C DGKH DGKI DLC1 DMBT1 DNAAF1 DNAH7 DNER DOCK2 DPF3 DSCAML1 EDARADD EDN3 EFNA5 EIF3E EIF3H EIF4E2 ELF2 ELMO1 EMC7 EMILIN1 ENPEP EPC2 ERBB4 ERICH6B ESRRG ETV5 ETV6 EXOC6B FAM13A FAM13B FAM216A FAM78B FBXL13 FBXO42 FBXO7 FER FNBP4 FRK FRY FSTL5 FTO GAB2 GABRA1 GALNT11 GALNT18 GALNT3 GCC1 GCFC2 GNG7 GRID2 GRM8 GSG1L GSTP1 HK1 HOMER2 HOXC12 HPSE2 HS6ST1 IGDCC3 IGF2BP1 IKZF3 IMMP2L INIP INPP5D IQGAP2 ITPR2 KALRN KAZN KCNAB1 KCNC2 KCNH1 KCNJ3 KCTD16 KIAA1217 KIAA1328 KIF13A KIF16B KIT KLF7 KSR2 L3MBTL4 LARGE1 LDLRAD3 LGI1 LIPA LMLN LRIT2 LRMDA LRP1B LRP5 LTBP1 LUZP2 MAGI1 MAGI2 MAML2 MAP2K6 MBNL2 MCC MCM10 MDM2 MEIS2 MINDY3 MRS2 MTERF1 MYO1H NALCN NALF1 NBEA NCKAP1L NCKAP5 NCOA2 NCOA6 NDFIP1 NEDD4L NEK1 NEURL2 NHSL1 NIN NIPAL1 NKAIN3 NKD1 NLRC5 NMNAT2 NOS1 NRCAM NRG3 NRG4 OAT OPA3 OSTM1 PAK1 PAK5 PALLD PARD3 PARD3B PARN PCDH7 PCSK2 PCSK5 PDGFD PGCKA1 PHF21B PIEZO2 PIGL PIK3C2G PKP4 PLCB1 PLCL1 PLEK PLPPR1 PLXNA2 PLXNA4 PON1 PREX2 PRKCQ PRKG1 PROM2 PSEN1 PSMD1 PTP4A1 PTPN23 PTPRD PTPRE PTPRM PXDNL R3HDM1 RAB11FIP4 RAB32 RAF1 RAPGEF5 RASSF2 RFX3 RFX7 RGS17 RGS6 RGS7 RGSL1 RHCE RIC1 RIN2 RIN3 RMI2 RNF187 RNF20 RNLS RPN2 RPS6KL1 RUNDC1 RUNX1 RYR2 SAAL1 SAMD4A SCAI SCCPDH SCD SDCCAG8 SEMA3E SEMA6B SERTM1 SGCD SGCZ SGMS1 SH3GL3 SHROOM3 SIPA1 SKIC3 SLC10A7 SLC14A1 SLC24A3 SLC25A31 SLC32A1 SLC4A10 SLC6A11 SLC9C1 SLIT3 SMAP2 SMARCA2 SMC5 SMIM21 SMPD3 SNTB1 SNTG1 SNTG2 SOCS4 SPESP1 SPHKAP SRGN SRRM5 SUN3 SUPT3H SUPT7L SUSD4 SVEP1 SYDE2 TAC3 TAFA1 TAFA4 TAMALIN TANGO6 TBC1D4 TBC1D8 TCTN3 TDRD12 TENM2 TENM4 THAP3 THRAP3 TMC5 TMEM132D TMPRSS6 TOP3A TPH2 TPRG1 TRAF3 TRIP13 TRMT13 TRPC6 TSPAN11 TUBGCP3 TVP23A UBR3 UBR5 UGT2B7 USP25 UTRN VAC14 VAT1L VCL VPS13D VRK2 VSTM4 WIPF3 WSCD1 WWC2 WWOX WWP1 XDH XPO6 XYLB YAF2 YES1 ZMAT4 ZNF304 ZNF385D ZNF568 ZNF638 ZNF652

Column: MCO2-6-e70293-s005.xlsx-tableS3-Unnamed_5
Genes (454): ABCB1 ADAMTS16 ADAMTS17 ADAMTSL1 ADAMTSL3 ADD1 ADGRV1 AGBL4 AKAP1 AKAP19 ALMS1 AMPD3 ANK3 ANKFY1 ANKRD17 ANKRD31 ANKRD44 ANTXR2 APCDD1 APOH ARG2 ARHGAP20 ARHGAP42 ARHGEF12 ARID3B ARPP21 ASB15 ASIC2 ASTN1 ATG7 ATP10B ATP13A4 ATP8A2 ATP9B AUTS2 B3GALNT2 BCAS1 BCL11B BMAL1 BMPR1B BNC2 BRINP1 BRMS1L BTBD16 BTG4 BZW1 C12orf42 C1orf21 C6orf118 C6orf52 C8A CABCOCO1 CACNA1C CACNA2D1 CACNA2D2 CACNB4 CADM2 CADPS CALN1 CAMSAP2 CAMTA1 CD163 CD200R1 CD247 CDCP1 CDH13 CDH4 CDHR3 CDON CEP152 CEP350 CEP83 CEP85L CERKL CERS6 CFAP61 CFAP70 CHCHD6 CHIA CHKA CLDN11 CLEC19A CLIC6 CLIP4 CLSTN2 CLVS1 CNN3 CNTN5 CNTN6 CNTNAP5 COL14A1 COL16A1 COL21A1 COL24A1 COL25A1 COL5A1 COLGALT2 COMMD10 CPD CPNE4 CRADD CREM CSMD2 CSMD3 CSRNP3 CTNNA2 CYP19A1 CYRIA DAB1 DAZL DCAF6 DEF6 DENND2C DENND4A DGCR2 DGKG DIAPH3 DLG2 DLGAP2 DMBT1 DMGDH DMRT1 DMTN DNAH6 DNAH7 DNAJC24 DOCK1 DOCK3 DPH6 DPYSL2 DSCAML1 DTNB DUOXA1 EFCAB5 EFNA5 EFR3A EHBP1 EHHADH EIF3E ELOVL2 EMCN ENOX1 EPHB1 ERC2 ETS1 EXT1 EYS FAM174B FAM194C FBN2 FBXL13 FBXL17 FBXL7 FBXO9 FGGY FIGN FMN2 FSD1L FSTL5 FZD10 GAB1 GAB2 GABBR2 GALM GALNT18 GALNT7 GAREM1 GBE1 GBF1 GDA GDAP1L1 GHRHR GLDN GLIS3 GNAL GOLGA8A GPC5 GPHN GPR180 GRIK4 GRIN2A GRIN2B GRIP1 GRIP2 GRM7 GRM8 GSK3B GTSE1 GULP1 HECW1 HECW2 HEPACAM2 HGF HHIPL1 HMMR HOMER1 HPSE2 HS6ST3 ICOS IDE IGSF11 IGSF21 IL15 IL36B INMT INO80 INPP5J INTU IP6K2 ITFG1 ITGAM ITGB3BP ITPRIPL1 JARID2 JMY JPH2 KCND2 KCNH1 KCNH8 KCNK10 KCNK2 KCNQ3 KCNS3 KCNT1 KCTD16 KCTD8 KHDRBS3 KIAA1217 KIF18A KIF6 KRT85 LAMA2 LHFPL2 LHX2 LHX3 LIMCH1 LINGO2 LMBR1 LMNTD1 LMO7 LNP1 LRMDA LRRC36 LRRC7 LRRC9 LRRK2 LYPD6B MAFB MAGI1 MAP3K13 MAPK8IP3 MARCHF8 MBD5 MDFIC MGAT4A MIPOL1 MMP26 MRAP2 MRPL1 MSH2 MTA3 MUC4 MYO10 MYO6 MYRIP N4BP2 NAALADL2 NALF1 NCALD NCAM2 NCKAP1 NCKAP1L NDFIP2 NDST3 NEK1 NEK7 NELL1 NELL2 NIPAL2 NIPBL NKAIN2 NKAIN3 NLGN1 NME7 NMNAT2 NMNAT3 NOPCHAP1 NPAS3 NPNT NR3C1 NRCAM NRXN3 NTF3 NTN1 NTRK1 NTRK3 OPCML OR9Q1 PARD3 PARD3B PCDH15 PCDH17 PCDH9 PDE10A PDE11A PDE1C PDGFD PEAK1 PGM1 PIK3C3 PLCB1 PLCB4 PLCG2 PLCH1 PLCL1 PLD5 PLEKHM3 PLSCR4 PLXDC2 POP1 PPFIBP2 PPM1E PPP1R1C PPP1R42 PPP2R2C PREP PREX2 PRIM2 PRKCE PRKD1 PRKG1 PSIP1 PTF1A PTGFR PTPN13 PTPRD PTPRG PTPRM PTPRN2 R3HDM1 RAB23 RAB28 RANBP17 RASGEF1C RASGRF2 RBMS1 RELCH RGS22 RGSL1 RNF150 RNLS RTN3 RUNX1 RYR2 SCAI SCAPER SCLT1 SCN4A SCN5A SCTR SEC23B SEC24D SEMA3A SEMA5B SERGEF SFMBT2 SHCBP1 SLAMF1 SLC10A7 SLC12A6 SLC18A1 SLC18B1 SLC22A2 SLC22A3 SLC25A48 SLC27A6 SLC30A10 SLC30A8 SLC35F3 SLC38A9 SLCO1A2 SMCO4 SMYD3 SNX27 SORBS2 SORCS2 SP100 SPMIP7 SPPL3 SPTB SPTLC3 ST7L ST8SIA4 STAB2 STX8 SUCLG2 SVEP1 SWAP70 SYN2 SYT14 TBC1D30 TCERG1L TENM2 TENM4 TF TIAM1 TIMD4 TJP1 TMC7 TMEM132B TMEM178B TMEM232 TNIK TNIP3 TNKS TOP1 TOX2 TOX4 TPK1 TRHDE TRIO TRPC3 TRPM3 TRPM6 TSNARE1 TSPAN5 TSPAN8 TTLL5 UBE2E2 UBE3A ULK4 UNC5C USH2A USP42 VCAN VWA3B WDPCP WFDC9 WNT9B WWOX XRCC4 ZBTB20 ZGRF1 ZMAT4 ZNF226 ZNF28 ZNF365 ZNF385D ZNF487 ZNF512B ZNF527 ZNF536 ZNF560 ZNF71

Column: MCO2-6-e70293-s011.xlsx-tableS4-Unnamed_4
Genes (21): AKT3 CDH13 DCC DGKI FAM216A HOMER2 KCNJ3 NEK1 PLCL1 PTP4A1 RAB32 SDCCAG8 SGCD SIPA1 SLC32A1 SMPD3 SUPT7L TAC3 THAP3 UTRN VRK2

Column: MCO2-6-e70293-s004.xlsx-tableS5-Unnamed_4
Genes (28): ABCB1 ADAMTSL3 ADGRV1 ALMS1 BCL11B CACNA2D2 CALN1 CNN3 DAZL DOCK3 EFNA5 ENOX1 GABBR2 GBF1 IP6K2 KIF18A NDFIP2 NEK1 OPCML OR9Q1 PCDH17 PRKD1 SPPL3 TNKS TRPM6 TSNARE1 WNT9B ZNF71
